Gene lists read by software from the paper's tables and supplementary files (Rummagene). Names were converted to human gene symbols, whatever the organism studied; row order is not kept.

Genes (5): COPA, COG3, BLCAP, PCMT1, GRIA3
Column: supp_gr.231209.117_Supplemental_Table_S4.xlsx-Table_S4-Unnamed_4
Caption: Supplemental Material

Paper: PMC5991522
